Paper: PMC9262510
Gene lists read by software from the paper's tables and supplementary files (Rummagene). Names were converted to human gene symbols, whatever the organism studied; row order is not kept.

Column: Table_1.DOCX-0-ABAT
Caption: panel was designed for targeted sequencing on 480 epilepsy-related genes to uncover disease-causing variants (**Supplementary Table 1**)  Click here for additional data file
Genes (39): ASIC1, ABCC2, AMACR, ADAR, ATP1A2, ASS1, ARHGEF15, ADSL, ASPM, ACTB, ALDH7A1, ANKRD11, ADK, ASPA, ACSF3, AFG3L2, ACTA2, ANK3, ACO2, ACOX1, ARSA, AGTR2, ALDH4A1, ARHGEF9, ATN1, AMT, ASAH1, ACADM, ALDH5A1, ARX, AP4E1, ABCC8, ARG1, ACY1, ATIC, ACP1, COQ8A, ALG13, ADGRV1

Column: Table_1.DOCX-0-ATP1A3
Caption: panel was designed for targeted sequencing on 480 epilepsy-related genes to uncover disease-causing variants (**Supplementary Table 1**)  Click here for additional data file
Genes (38): CALHM1, CHD2, BRAT1, CCL3, BCKDK, CHRNA7, CLCN4, BTD, CCL4, CDKL5, ATP6V0A2, CCDC88C, AUH, CDK5, CACNA1E, CLCNKB, CACNG2, CHRNA4, CACNA1G, CACNA2D2, BRD2, ATP7A, CA1, CBS, CASP9, CASR, ATP2A2, CHRNA5, CCM2, CHRFAM7A, ATP6AP2, CHRNB2, CHRNA2, BDNF, CLCN2, CASK, CACNA1H, CACNA1A

Column: Table_1.DOCX-0-CLEC18A
Caption: panel was designed for targeted sequencing on 480 epilepsy-related genes to uncover disease-causing variants (**Supplementary Table 1**)  Click here for additional data file
Genes (39): DCX, DPM1, CNTNAP2, DLX2, D2HGDH, CNTN2, CNP, CUL4B, CPS1, COG6, DDC, CSTB, CPA6, EFHC1, CLN5, CTSD, COQ2, DNM1, CLN6, CNR1, CLN3, CTDP1, COL4A1, COQ9, CPT2, DPYS, CNTF, DLX5, DGKD, COG8, DYRK1A, DHFR, DEPDC5, CLN8, EFHC2, CYP4F11, EGF, CLIC2, DIAPH3

Column: Table_1.DOCX-0-EHMT1
Caption: panel was designed for targeted sequencing on 480 epilepsy-related genes to uncover disease-causing variants (**Supplementary Table 1**)  Click here for additional data file
Genes (39): FLNA, GABBR1, EMX2, GABRA3, GABRG1, FUCA1, FOS, EPM2A, GATM, GABRG2, GABRQ, GAD1, EN2, EPM2AIP1, GABRA1, GABRG3, GAMT, GABRA6, FADD, GABRB2, GABRA2, GABRA5, GABRA4, GABRR1, GABRD, GABRE, FOLR1, ELP4, GABRB1, FOXG1, ELOVL4, GABRB3, GABRP, FARS2, GABBR2, GABRR3, FKTN, EIF2AK3, GABRR2

Column: Table_1.DOCX-0-GBA
Caption: panel was designed for targeted sequencing on 480 epilepsy-related genes to uncover disease-causing variants (**Supplementary Table 1**)  Click here for additional data file
Genes (39): GRIN2A, GM2A, HCCS, GCDH, GJD2, GRIN2B, GRIN2D, GRIN3B, ADGRG1, HCN2, GOSR2, HAX1, HCN4, HDAC4, GLB1, GLUD1, GJA1, HCN1, GRIA4, GLDC, GCH1, GLRA1, HCFC1, GPHN, GRIA2, GRM1, GRIA3, GRIK1, GCSH, HEXA, GRIN2C, GRIN1, HEPACAM, GRIK2, GRIN3A, GCM2, GLRB, GRIA1, GRN

Column: Table_1.DOCX-0-HEXB
Caption: panel was designed for targeted sequencing on 480 epilepsy-related genes to uncover disease-causing variants (**Supplementary Table 1**)  Click here for additional data file
Genes (39): KCNC1, KCND1, KCNC2, KCNH8, KCNJ11, HLCS, IMPA2, KCNH3, KCND2, KARS1, KCNJ1, KCNAB3, JRK, KCNE2, KCNH2, KCNC4, JUN, KCNE5, IER3IP1, IQSEC2, KCNAB1, HOXA1, KCNG4, IDS, KCNF1, INA, KCNB1, KCNAB2, KCNA6, HPD, HSD17B10, KCNA2, HNRNPU, HTR1A, KCNG1, IDH2, IL6ST, KCNJ10, KCNA1

Column: Table_1.DOCX-0-KCNJ2
Caption: panel was designed for targeted sequencing on 480 epilepsy-related genes to uncover disease-causing variants (**Supplementary Table 1**)  Click here for additional data file
Genes (39): KCNV1, KLK1, KDM5C, KCNS2, KCNK7, LGI4, KCNK9, KCNS3, LAMB1, KCNMB4, LBR, KCNMB3, LIAS, LMBRD1, KCNV2, LGI2, KCNJ5, KCNT1, LGI1, KCNMA1, KCNQ4, KCNQ1, KCNJ3, MAOB, MANBA, KCNMB2, LIFR, KRIT1, KCNQ2, KCNN2, KCTD7, KCNJ6, LAMA2, L1CAM, KCNK3, KCNJ9, KCNQ3, KCNK1, KCNQ5

Column: Table_1.DOCX-0-MAP2
Caption: panel was designed for targeted sequencing on 480 epilepsy-related genes to uncover disease-causing variants (**Supplementary Table 1**)  Click here for additional data file
Genes (39): MFSD8, MED17, MOG, NRXN1, NDUFV1, NAGA, PRKN, MTHFR, OPRM1, NPY, NTRK1, NF1, OTX2, MMADHC, PAFAH1B1, MTMR9, OPA1, PC, MEF2C, PAH, OPHN1, MBD5, NIPA2, ME2, NDP, MSN, NSDHL, PALLD, MBTPS2, NHLRC1, MIB1, MTR, MECP2, MOCS2, NDE1, MOCS1, NTRK2, NGLY1, NSF

Column: Table_1.DOCX-1-PCDH19
Caption: panel was designed for targeted sequencing on 480 epilepsy-related genes to uncover disease-causing variants (**Supplementary Table 1**)  Click here for additional data file
Genes (19): PEX14, PEX2, PDYN, PFKM, PHF6, PEX16, PEX3, PDHX, PEX13, PFKL, PEX10, PDCD10, PEX5, PEX26, PEX1, PEX19, PDHA1, PEX6, PEX12

Column: Table_1.DOCX-1-PHGDH
Caption: panel was designed for targeted sequencing on 480 epilepsy-related genes to uncover disease-causing variants (**Supplementary Table 1**)  Click here for additional data file
Genes (19): PRF1, PNKD, PIGA, PIGL, PHOX2A, POLG2, PNKP, PKHD1, PRICKLE2, PRICKLE1, POLG, PNPO, PIGO, PPP1R3C, PIGV, PIGN, PLCB1, PPT1, PIR

Column: Table_1.DOCX-1-PRNP
Caption: panel was designed for targeted sequencing on 480 epilepsy-related genes to uncover disease-causing variants (**Supplementary Table 1**)  Click here for additional data file
Genes (19): PSEN1, PSAT1, PTS, PRRT2, RANBP2, QDPR, PTEN, RELN, PTH, RBFOX1, RAB39B, RBPJ, PRODH, RHAG, RNASEH2A, PSAP, RHOA, RMND1, RNF213

Column: Table_1.DOCX-1-ROGDI
Caption: panel was designed for targeted sequencing on 480 epilepsy-related genes to uncover disease-causing variants (**Supplementary Table 1**)  Click here for additional data file
Genes (19): SLC12A1, SCN2B, SEZ6, SCN1A, SERPINI1, SCN3B, SCARB2, SCN4A, SCN3A, SCN2A, SCN7A, RPS6KA3, SCN5A, SDHA, SHANK3, SCN9A, SCN1B, SCN8A, SEPSECS

Column: Table_1.DOCX-1-SLC12A5
Caption: panel was designed for targeted sequencing on 480 epilepsy-related genes to uncover disease-causing variants (**Supplementary Table 1**)  Click here for additional data file
Genes (19): SLC19A3, SLC4A3, SLC1A1, SLC25A12, SLC17A5, SLC2A1, SLC1A2, SLC20A2, SLC35C1, SLC25A13, SLC1A3, SLC25A22, SLC52A2, SLC16A1, SLC35A3, SLC46A1, SLC35A2, SLC12A6, SLC6A11

Column: Table_1.DOCX-1-SLC6A13
Caption: panel was designed for targeted sequencing on 480 epilepsy-related genes to uncover disease-causing variants (**Supplementary Table 1**)  Click here for additional data file
Genes (19): SOBP, ST3GAL3, SLC9A6, SNIP1, SUOX, SLC6A19, SRPX2, SRGAP2, SLC9A3, SLC9A9, STRADA, SMARCA4, SLC6A8, SPR, STXBP1, SPTAN1, ST3GAL5, SMARCA2, SPAST

Column: Table_1.DOCX-1-SV2A
Caption: panel was designed for targeted sequencing on 480 epilepsy-related genes to uncover disease-causing variants (**Supplementary Table 1**)  Click here for additional data file
Genes (18): TK2, TPP1, TRPM6, SYT11, TBX1, SYNGAP1, TMEM67, TREX1, SYP, TCF4, TBCE, TRMT44, TLR3, TICAM1, TNF, SZT2, SYN1, TBC1D24

Column: Table_1.DOCX-1-TSC1
Caption: panel was designed for targeted sequencing on 480 epilepsy-related genes to uncover disease-causing variants (**Supplementary Table 1**)  Click here for additional data file
Genes (19): TUBA8, VPS13A, ZEB2, UBE2A, TUBB2B, VLDLR, UBC, VAMP2, TSEN34, U2AF1, UBE3A, WARS1, TUBGCP6, TSEN54, WDR45, TSPO, TSEN2, TUBA1A, TSC2
